Paper: PMC6755985
Source: Rummagene, which extracts columns of genes from supplementary tables. Genes are given as human symbols even where the study used another organism, and not in the table's order.

Column: 41388_2019_808_MOESM2_ESM.docx-0-Real-time_PCR_primer_sequences_for_human_genes
Caption: GSE117190. Remarkably, we observed increased methylation of the CpGs within the CTRRs of the MED1**2**  Supplementary Table 2
Genes (10): ARHGAP26 COL3A1 COL4A1 COL5A2 GAPDH MED12 SPARC TET3 TGFBR2 THBS1
